Source: Rummagene, which extracts columns of genes from supplementary tables. Genes are given as human symbols even where the study used another organism, and not in the table's order.

Genes (26): SKIC3, TGFBR1, DOCK8, ITK, NOX5, NLRP1, FOXP3, LRBA, ITCH, MVK, CYBB, NLRC4, PIK3CD, IL10RA, STXBP3, CARD8, XIAP, IL10RB, TTC7A, HPS4, TNFSF13, WAS, CARD14, SKIC2, ZBTB24, IL2RB
Column: v1.xml-Table_1-Gene

Paper: PMC11972058
